Gene lists read by software from the paper's tables and supplementary files (Rummagene). Names were converted to human gene symbols, whatever the organism studied; row order is not kept.

Genes (25): ABCC2 ADARB2 ADORA3 AHR BMP6 CACNA2D3 CHLSN CHRM2 CLIC5 COL4A1 CUX1 DPP4 DRD2 EXD3 FNDC3B HIC1 KCND2 LPP NRP1 OXR1 PARD6G PHACTR1 RNF144B RORA SMG6
Column: ijms-26-01039.nxml-Table_1-Genes

Paper: PMC11817842
